Paper: PMC10835465 (part 1 of 6)
Source: Rummagene, which extracts columns of genes from supplementary tables. Genes are given as human symbols even where the study used another organism, and not in the table's order.

Column: mmc4.pdf-1-CD3G
Genes (7): CD3E, CD3G, CD79A, CD79B, LYZ, PRF1, S100A8

Column: mmc4.pdf-1-CD4
Genes (9): AIM2, CD4, CD79B, CD8A, FCER1G, FCRL5, GZMB, IL7R, S100A9

Column: mmc4.pdf-1-Unnamed_2
Genes (6): CD40LG, FCER1G, FCER2, FCGR3A, KLRB1, SELL

Column: mmc5.pdf-0-CD3D
Genes (6): ALB, CD3D, GNLY, LYZ, MS4A1, NKG7

Column: mmc5.pdf-0-CD3E
Genes (7): APOC3, CD3E, CD79A, GNLY, NCAM1, NKG7, S100A8

Column: mmc5.pdf-0-CD3G
Genes (7): APOA2, CD3G, CD79B, CXCR6, FCGR3A, IL2RB, S100A9

Column: mmc5.pdf-0-CD8A
Genes (9): AIM2, APOC1, CD160, CD4, CD8A, GNLY, IL7R, PRF1, VCAN

Column: mmc5.pdf-0-CD8B
Genes (8): CCR7, CD40LG, CD68, CD8B, FCER1G, PRF1, RORA, TNFRSF4

Column: mmc5.pdf-0-GZMH
Genes (11): CD14, CD40LG, CD69, GZMK, IL2RB, KLRB1, NCAM1, NKG7, SELL, TCF7, TCL1A

Column: mmc6.xlsx-Cluster0-Unnamed_0; mmc6.xlsx-Cluster0-gene
Genes (117): ABLIM1, ACTN1, ADTRP, ANK3, BCL11B, BCL2, BTG1, C12orf57, CAMK4, CCR7, CD27, CD3D, CD3E, CISH, DGKA, EEF1A1, EEF1B2, EEF1G, EIF3E, EPHX2, ETS1, FHIT, FLT3LG, GIMAP7, IL6ST, IL7R, INPP4B, ITGA6, ITK, LDHB, LDLRAP1, LEF1, LEPROTL1, LRRN3, LTB, MAL, MAML2, MLLT3, MYC, NDFIP1, NOP53, NOSIP, NPM1, OXNAD1, PCED1B, PIK3IP1, PLCL1, PRKCA, RACK1, RCAN3, RGCC, RGS10, RPL10, RPL10A, RPL11, RPL13, RPL14, RPL17, RPL18, RPL19, RPL21, RPL22, RPL23, RPL24, RPL27A, RPL29, RPL3, RPL30, RPL31, RPL32, RPL34, RPL35A, RPL36, RPL36A, RPL37, RPL37A, RPL38, RPL39, RPL5, RPL7, RPL9, RPLP2, RPS10, RPS12, RPS13, RPS14, RPS15A, RPS16, RPS18, RPS20, RPS21, RPS23, RPS25, RPS27, RPS27A, RPS28, RPS29, RPS3, RPS3A, RPS4X, RPS5, RPS6, RPS8, RPSA, SARAF, SATB1, SELL, SERINC5, SESN3, TCF7, TESPA1, TOMM7, TPT1, TRABD2A, TRAT1, TSHZ2, TXK

Column: mmc6.xlsx-Cluster1-Unnamed_0
Genes (294): ABHD17A, ABI3, ACTN4, ADAM8, ADD1, ADGRE5, ADGRG1, ADGRG5, ADRB2, AK5, AKNA, AKR1C3, ALOX5AP, ANXA6, AOAH, APMAP, APOBEC3G, ARAP2, ARHGAP9, ARHGEF3, ARID5A, ARL4C, ARPC2, ARPC5L, ASCL2, ATP2B4, AUTS2, B2M, BHLHE40, BIN2, BNC2, BSG, BTN3A2, BZW1, C12orf75, C1orf21, CALM1, CALR, CARD11, CBLB, CCL3, CCL4, CCL5, CCND3, CD160, CD164, CD226, CD244, CD247, CD300A, CD38, CD63, CD7, CD81, CD99, CDC42SE1, CDK2AP2, CEMIP2, CEP78, CFL1, CHST12, CHST2, CISD3, CLEC2B, CLIC1, CLIC3, CMC1, CST7, CTBP1, CTBP2, CTSC, CTSD, CTSW, CX3CR1, CXXC5, CYBA, CYRIB, DBI, DDIT4, DENND2D, DGKZ, DHRS7, DIP2A, DNAJC1, DOK2, DTHD1, DUSP2, EFHD2, EOMES, EVL, F2R, FCER1G, FCGR3A, FCRL6, FGFBP2, FKBP11, FLNA, FYN, G6PD, GBP5, GFOD1, GK5, GNG2, GNLY, GNPTAB, GPR65, GSAP, GTF3C1, GZMA, GZMB, GZMH, GZMM, H1-3, H1-4, HAVCR2, HCST, HDDC2, HIPK2, HLA-A, HLA-B, HLA-C, HLA-E, HLA-F, HOPX, HSH2D, HSPA5, ID2, IFITM1, IFITM2, IGF2R, IGFBP7, IL18RAP, IL2RB, IL2RG, IQGAP1, IQGAP2, IRF1, ITGAL, ITGAM, ITGB2, ITGB7, JAK1, KIR2DL1, KIR2DL3, KIR3DL1, KLRB1, KLRC1, KLRD1, KLRF1, KLRK1, LAIR2, LGR6, LINGO2, LITAF, LLGL2, LPCAT1, LY6E, MACF1, MAN1A1, MAP3K8, MAPRE2, MATK, MBP, MCTP2, METRNL, MIB2, MLC1, MMP23B, MSN, MVD, MYBL1, MYL12A, MYOM2, NCALD, NCAM1, NCR1, NCR3, NDUFB2, NDUFB7, NFATC2, NHERF1, NKG7, NMUR1, NPC1, OSBPL5, OSTF1, PAM, PARP8, PAXX, PDGFD, PDIA3, PFN1, PIP4K2A, PITPNC1, PKN1, PLAAT4, PLAC8, PLEK, PLEKHF1, PLEKHG3, POFUT4, PPIB, PPM1L, PPP1CA, PPP1R18, PPP2R2B, PRF1, PRKCH, PRMT2, PRR5L, PRSS23, PSMB10, PTGDR, PTGDS, PTGER2, PTPN12, PTPN22, PTPN4, PTPRA, PXN, PYHIN1, RAC2, RAP1B, RAP1GAP2, RASA2, RASA3, RASAL3, RASSF1, RBM38, RGS3, RHOBTB3, RHOC, RNF125, RNF213, RUNX3, S1PR5, SAMD3, SASH3, SDF4, SELPLG, SH2D1B, SH2D2A, SIGLEC7, SIPA1, SKAP1, SLA2, SLAMF7, SLC15A4, SLCO4C1, SLFN12L, SPN, SPON2, SRGN, SSBP3, STAT4, STK10, STK17A, STK39, STOM, SUN2, SYNE1, SYNE2, SYTL1, SYTL2, SYTL3, TBC1D10C, TBX21, TCF25, TFDP2, TGFB1, TGFBR3, TLE1, TLE5, TMIGD2, TOX, TPST2, TRAPPC10, TSEN54, TTC38, TXNIP, TYROBP, UBB, USP28, UTRN, VAV3, VPS37B, XBP1, XCL2, YES1, YPEL1, YWHAZ, ZAP70, ZBTB16, ZNF600

Column: mmc6.xlsx-Cluster1-gene
Genes (295): ABHD17A, ABI3, ACTN4, ADAM8, ADD1, ADGRE5, ADGRG1, ADGRG5, ADRB2, AK5, AKNA, AKR1C3, ALOX5AP, ANXA6, AOAH, APMAP, APOBEC3G, ARAP2, ARHGAP9, ARHGEF3, ARID5A, ARL4C, ARPC2, ARPC5L, ASCL2, ATP2B4, AUTS2, B2M, BHLHE40, BIN2, BNC2, BSG, BTN3A2, BZW1, C12orf75, C1orf21, CALM1, CALR, CARD11, CBLB, CCL3, CCL4, CCL5, CCND3, CD160, CD164, CD226, CD244, CD247, CD300A, CD38, CD63, CD7, CD81, CD99, CDC42SE1, CDK2AP2, CEMIP2, CEP78, CFL1, CHST12, CHST2, CISD3, CLEC2B, CLIC1, CLIC3, CMC1, CST7, CTBP1, CTBP2, CTSC, CTSD, CTSW, CX3CR1, CXXC5, CYBA, CYRIB, DBI, DDIT4, DENND2D, DGKZ, DHRS7, DIP2A, DNAJC1, DOK2, DTHD1, DUSP2, EFHD2, EOMES, EVL, F2R, FCER1G, FCGR3A, FCRL6, FGFBP2, FKBP11, FLNA, FYN, G6PD, GBP5, GFOD1, GK5, GNG2, GNLY, GNPTAB, GPR65, GSAP, GTF3C1, GZMA, GZMB, GZMH, GZMM, H1-3, H1-4, HAVCR2, HCST, HDDC2, HIPK2, HLA-A, HLA-B, HLA-C, HLA-E, HLA-F, HOPX, HSH2D, HSPA5, ID2, IFITM1, IFITM2, IGF2R, IGFBP7, IL18RAP, IL2RB, IL2RG, IQGAP1, IQGAP2, IRF1, ITGAL, ITGAM, ITGB2, ITGB7, JAK1, KIR2DL1, KIR2DL3, KIR3DL1, KLRB1, KLRC1, KLRD1, KLRF1, KLRK1, LAIR2, LGR6, LINGO2, LITAF, LLGL2, LPCAT1, LY6E, MACF1, MAN1A1, MAP3K8, MAPRE2, MATK, MBP, MCTP2, METRNL, MIB2, MLC1, MMP23B, MSN, MVD, MYBL1, MYL12A, MYOM2, NCALD, NCAM1, NCR1, NCR3, NDUFB2, NDUFB7, NFATC2, NHERF1, NKG7, NMUR1, NPC1, OSBPL5, OSTF1, PAM, PARP8, PAXX, PDGFD, PDIA3, PFN1, PIP4K2A, PITPNC1, PKN1, PLAAT4, PLAC8, PLEK, PLEKHF1, PLEKHG3, POFUT4, PPIB, PPM1L, PPP1CA, PPP1R18, PPP2R2B, PRF1, PRKCH, PRMT2, PRR5L, PRSS23, PSMB10, PTGDR, PTGDS, PTGER2, PTPN12, PTPN22, PTPN4, PTPRA, PXN, PYHIN1, RAC2, RAP1B, RAP1GAP2, RASA2, RASA3, RASAL3, RASSF1, RBM38, RGS3, RHOBTB3, RHOC, RNF125, RNF213, RUNX3, S1PR5, SAMD3, SASH3, SDF4, SELPLG, SH2D1B, SH2D2A, SIGLEC7, SIPA1, SKAP1, SLA2, SLAMF7, SLC15A4, SLCO4C1, SLFN12L, SPN, SPON2, SRGN, SSBP3, STAT4, STK10, STK17A, STK39, STOM, SUN2, SYNE1, SYNE2, SYTL1, SYTL2, SYTL3, TBC1D10C, TBX21, TCF25, TFDP2, TGFB1, TGFBR3, TLE1, TLE5, TMIGD2, TOX, TPST2, TRAPPC10, TSEN54, TTC38, TXK, TXNIP, TYROBP, UBB, USP28, UTRN, VAV3, VPS37B, XBP1, XCL2, YES1, YPEL1, YWHAZ, ZAP70, ZBTB16, ZNF600

Column: mmc6.xlsx-Cluster2-gene
Genes (158): ABHD17A, ABI3, ADGRG1, ADRB2, ANXA6, AOAH, APMAP, APOBEC3G, ARL4C, ARPC5L, ASCL2, ATP2B4, B2M, BHLHE40, BIN2, C12orf75, C1orf21, CALM1, CALR, CCL4, CCL4L2, CCL5, CD160, CD2, CD247, CD300A, CD320, CD3E, CD63, CD7, CD81, CD99, CDK2AP2, CEP78, CHST12, CLEC2B, CLIC1, CLIC3, CMC1, COL6A2, CST7, CTSC, CTSW, CX3CR1, CYBA, DHRS7, DSTN, DTHD1, DUSP2, EFHD2, EOMES, F2R, FCGR3A, FCRL6, FGFBP2, FLNA, GNG2, GNLY, GNPTAB, GTF3C1, GZMA, GZMB, GZMH, GZMM, HCST, HLA-A, HLA-B, HLA-C, HLA-F, HOPX, ID2, IFITM1, IFITM2, IKZF2, IL2RB, IL2RG, IL32, ITGAL, ITGB2, ITGB7, KIR2DL3, KIR3DL1, KIR3DL2, KLRB1, KLRC1, KLRC2, KLRC3, KLRD1, KLRF1, KLRG1, KLRK1, LAG3, LAIR2, LCK, LITAF, LLGL2, LPCAT1, LYAR, MATK, MBP, MXRA7, MYBL1, MYL12A, MYOM2, NCALD, NCAM1, NCR1, NCR3, NHERF1, NKG7, OPTN, PAXX, PDIA3, PFN1, PLAAT4, PLEK, PLEKHF1, PPP2R2B, PPP2R5C, PRDM1, PRF1, PRKCH, PRSS23, PTGDR, PTMS, PTPN22, PTPN4, PYHIN1, RAP1B, RASAL3, RASSF1, RUNX3, S1PR5, SAMD3, SH2D2A, SLAMF7, SPN, SPON2, SSBP4, STAT4, STOM, SUN2, SYNE1, SYNE2, SYNGR1, SYTL2, SYTL3, TBX21, TFDP2, TGFBR3, TIGIT, TPST2, TSEN54, TTC38, UBB, XCL2, ZAP70, ZBTB38

Column: mmc6.xlsx-Cluster3-gene
Genes (104): ABHD17A, ADGRG1, ADRB2, ANXA1, APOBEC3G, ARL4C, ASCL2, B2M, BATF, C12orf75, C1orf21, CALM1, CALR, CCL4, CCL5, CD2, CD3D, CD3E, CD3G, CD52, CD81, CD8A, CD8B, CD99, CHST12, CLEC2B, CLEC2D, CRIP1, CST7, CTSC, CTSW, CX3CR1, DSTN, DUSP2, EFHD2, FCRL6, FGFBP2, FLNA, GNLY, GZMA, GZMB, GZMH, GZMM, HCST, HLA-B, HLA-C, HOPX, ID2, IL2RG, IL32, ITGAL, ITGB1, KLRC4, KLRD1, KLRG1, KLRK1, LAT, LCK, LIME1, LITAF, LYAR, MATK, MXRA7, MYBL1, MYL12A, MYL12B, NCOR2, NHERF1, NKG7, PATL2, PAXX, PLAAT4, PLEK, PLEKHF1, PPP2R2B, PPP2R5C, PRDM1, PRF1, PRSS23, PTMS, PYHIN1, RAP1B, RESF1, RORA, RUNX3, S100A4, S1PR5, SAMD3, SEPTIN7, SH3BGRL3, SPN, SSBP4, SYNE1, SYNE2, TBX21, TGFBR3, THEMIS, TLE5, TPST2, TRIR, TTC16, YWHAQ, ZBTB38, ZNF683

Column: mmc6.xlsx-Cluster4-Unnamed_0
Genes (430): ACAP2, ACTR2, ADA2, ADGRE2, AGO4, AGTPBP1, AGTRAP, AHNAK, AHR, AIF1, ALDH1A1, ALDH2, ALDOA, ALOX5, ANPEP, ANXA11, ANXA2, ANXA5, AP1S2, AP2S1, APAF1, APLP2, APOBR, ARAP1, ARHGAP26, ARHGEF40, ARPC1B, ARPC5, ARRB1, ARRB2, ASAH1, ASAP1, ASGR1, ASGR2, ATG16L2, ATG7, ATP11A, ATP2B1, ATP6V0B, ATP6V0C, ATP6V0D1, ATP6V1A, ATP6V1B2, ATP6V1F, BACH1, BAZ2B, BLVRA, BLVRB, BMP2K, BNIP3L, BRI3, BST1, C19orf38, C1orf162, C5AR1, C9orf72, CALM2, CAPG, CAPZA2, CARD16, CASP1, CAST, CCDC88A, CCNY, CCR1, CCR2, CD14, CD163, CD1D, CD300E, CD302, CD33, CD36, CD4, CD44, CD68, CD86, CD93, CDA, CEBPB, CEBPD, CFD, CFP, CHN2, CHP1, CHST15, CIMAP1B, CLEC12A, CLEC4A, CLEC4E, CLEC7A, CLMN, CMIP, CNPY3, COMT, CORO1C, COTL1, CPPED1, CPVL, CREB5, CREG1, CRISPLD2, CRTAP, CSF1R, CSF2RA, CSF3R, CST3, CSTA, CTNNA1, CTSB, CTSH, CTSS, CTSZ, CUX1, CYBB, CYFIP1, CYP1B1, CYP27A1, CYRIA, DAPK1, DENND1A, DIAPH2, DICER1, DMXL2, DOCK5, DOK3, DPYD, DPYSL2, DUSP1, DUSP6, EHBP1L1, EIF4A1, EIF4EBP1, EMILIN2, ENTPD1, ETV6, EVI2A, EVI2B, EVI5, F13A1, FBXL5, FCGR2A, FCGRT, FCN1, FES, FGD4, FGL2, FGR, FKBP15, FKBP1A, FOLR3, FOS, FPR1, FRY, FTH1, FTL, GAA, GAB2, GABARAP, GAPDH, GAS7, GCA, GLIPR1, GLIPR2, GLRX, GLT1D1, GLUL, GNAI2, GNAQ, GNB2, GNS, GPCPD1, GPX1, GPX4, GRB2, GRINA, GRN, GSTP1, H3-3A, HCK, HEBP2, HEXB, HIF1A, HIPK3, HK3, HLA-DMA, HLA-DMB, HLA-DRB1, HNMT, IER3, IFI30, IFNGR2, IGSF6, IL13RA1, IL17RA, IL6R, IMPA2, IRAK3, JAML, JARID2, KCNE3, KCTD12, KIAA0930, KIF13A, KLF10, KYNU, LACTB, LAMTOR1, LAMTOR4, LGALS1, LGALS2, LGALS3, LGALS9, LILRA2, LILRA5, LILRB2, LILRB3, LMO2, LRMDA, LRP1, LRRC25, LRRFIP1, LRRK2, LST1, LTA4H, LTBR, LY86, LY96, LYN, LYST, LYZ, MACROH2A1, MAFB, MAML3, MAN2B1, MANBA, MAP3K1, MAP3K3, MARCKS, MBOAT7, MCL1, MCTP1, MED13L, MEFV, MEGF9, METTL9, MFSD1, MGAT1, MGST1, MICAL2, MIS18BP1, MNDA, MPEG1, MPP7, MS4A6A, MS4A7, MSRB1, MYADM, MYO1F, MYO9B, NACC2, NADK, NAGK, NAIP, NCF1, NCF2, NCF4, NCOA4, NFAM1, NFE2, NICOL1, NINJ1, NLRP12, NOTCH2, NPC2, NRG1, NRGN, NUDT16, NUMB, NUP214, OAZ1, OGFRL1, OSCAR, P2RY13, PABPC1, PAK1, PDXK, PECAM1, PGD, PGLS, PICALM, PID1, PILRA, PKM, PLAUR, PLBD1, PLCB1, PLD3, PLEC, PLEKHO1, PLXDC2, PLXNB2, PLXNC1, POU2F2, PPT1, PRAM1, PRELID1, PRKAG2, PRKCD, PSAP, PTAFR, PTPRE, PYCARD, PYGL, QKI, RAB11FIP1, RAB31, RAB32, RAB3D, RAC1, RASSF2, RASSF4, RBM47, RBP7, RETN, RGS2, RHOG, RHOQ, RILPL2, RNASE6, RNASEK, RNF130, RNF149, RTN1, RTN3, RXRA, S100A10, S100A11, S100A12, S100A6, S100A8, S100A9, S100Z, SAMHD1, SAT1, SBF2, SCPEP1, SDCBP, SECTM1, SERP1, SERPINA1, SERPINB1, SGMS2, SHTN1, SIRPA, SIRPB2, SKAP2, SLC11A1, SLC16A3, SLC24A4, SLC31A2, SLC43A2, SLC7A7, SLC8A1, SLCO3A1, SMARCD3, SMCO4, SNX10, SNX27, SOD2, SPECC1, SPG21, SPI1, SPTLC2, STAB1, STX11, STXBP2, SULF2, SULT1A1, SYK, TALDO1, TBC1D9, TBXAS1, TET2, TFEC, TGFBI, THEMIS2, TIMP1, TIMP2, TKT, TLR2, TLR4, TMEM167A, TMEM170B, TMEM176A, TMEM176B, TMEM205, TNFAIP2, TNFRSF1B, TNFSF10, TNFSF13, TNFSF13B, TPP1, TRAPPC5, TREM1, TRPS1, TSPO, TTC7A, TYMP, UBE2D1, UBE2R2, UBXN11, USP15, VAMP8, VCAN, VIM, VMP1, VSIR, WARS1, WDFY2, WDFY3, YBX3, ZDHHC7, ZEB2, ZFHX3, ZNF106, ZNF385A, ZNF467, ZSWIM6, ZYX

Column: mmc6.xlsx-Cluster4-gene
Genes (440): ACAP2, ACTR2, ADA2, ADGRE2, AGO4, AGTPBP1, AGTRAP, AHNAK, AHR, AIF1, ALDH1A1, ALDH2, ALDOA, ALOX5, ANPEP, ANXA1, ANXA2, ANXA5, AOAH, AP1S2, AP2S1, APAF1, APLP2, APOBR, ARAP1, ARHGAP26, ARHGEF40, ARPC1B, ARPC5, ARRB1, ARRB2, ASAH1, ASAP1, ASGR1, ASGR2, ATG16L2, ATG7, ATP11A, ATP2B1, ATP6V0B, ATP6V0C, ATP6V0D1, ATP6V1A, ATP6V1B2, ATP6V1F, BACH1, BAZ2B, BLVRA, BLVRB, BMP2K, BNIP3L, BRI3, BST1, C19orf38, C1orf162, C5AR1, C9orf72, CALM2, CAPG, CAPZA2, CARD16, CASP1, CAST, CCDC88A, CCNY, CCR1, CCR2, CD14, CD163, CD1D, CD300E, CD302, CD33, CD36, CD4, CD44, CD68, CD86, CD93, CDA, CEBPB, CEBPD, CFD, CFP, CHN2, CHP1, CHST15, CIMAP1B, CLEC12A, CLEC4A, CLEC4E, CLEC7A, CLMN, CMIP, CNPY3, COMT, CORO1C, COTL1, CPPED1, CPVL, CREB5, CREG1, CRISPLD2, CRTAP, CSF1R, CSF2RA, CSF3R, CST3, CSTA, CTNNA1, CTSB, CTSD, CTSH, CTSS, CTSZ, CUX1, CYBB, CYFIP1, CYP1B1, CYP27A1, CYRIA, DAPK1, DENND1A, DIAPH2, DICER1, DMXL2, DOCK5, DOK3, DPYD, DPYSL2, DUSP1, DUSP6, EHBP1L1, EIF4A1, EIF4EBP1, EMILIN2, ENTPD1, ETV6, EVI2A, EVI2B, EVI5, F13A1, FBXL5, FCER1G, FCGR2A, FCGRT, FCN1, FES, FGD4, FGL2, FGR, FKBP15, FKBP1A, FOLR3, FOS, FPR1, FRY, FTH1, FTL, GAA, GAB2, GABARAP, GAPDH, GAS7, GCA, GLIPR1, GLIPR2, GLRX, GLT1D1, GLUL, GNAI2, GNAQ, GNB2, GNS, GPCPD1, GPX1, GPX4, GRB2, GRINA, GRN, GSTP1, H3-3A, HCK, HEBP2, HEXB, HIF1A, HIPK3, HK3, HLA-DMA, HLA-DMB, HLA-DRB1, HNMT, IER3, IFI30, IFNGR2, IGSF6, IL13RA1, IL17RA, IL6R, IMPA2, IQGAP1, IRAK3, ITGAM, ITGB2, JAML, JARID2, KCNE3, KCTD12, KIAA0930, KIF13A, KLF10, KYNU, LACTB, LAMTOR1, LAMTOR4, LGALS1, LGALS2, LGALS3, LGALS9, LILRA2, LILRA5, LILRB2, LILRB3, LMO2, LRMDA, LRP1, LRRC25, LRRFIP1, LRRK2, LST1, LTA4H, LTBR, LY86, LY96, LYN, LYST, LYZ, MACROH2A1, MAFB, MAML3, MAN2B1, MANBA, MAP3K1, MAP3K3, MARCKS, MBOAT7, MCL1, MCTP1, MED13L, MEFV, MEGF9, METTL9, MFSD1, MGAT1, MGST1, MICAL2, MIS18BP1, MNDA, MPEG1, MPP7, MS4A6A, MS4A7, MSRB1, MYADM, MYO1F, MYO9B, NACC2, NADK, NAGK, NAIP, NCF1, NCF2, NCF4, NCOA4, NFAM1, NFE2, NICOL1, NINJ1, NLRP12, NOTCH2, NPC2, NRG1, NRGN, NUDT16, NUMB, NUP214, OAZ1, OGFRL1, OSCAR, P2RY13, PABPC1, PAK1, PDXK, PECAM1, PGD, PGLS, PICALM, PID1, PILRA, PKM, PLAUR, PLBD1, PLCB1, PLD3, PLEC, PLEKHO1, PLXDC2, PLXNB2, PLXNC1, POU2F2, PPT1, PRAM1, PRELID1, PRKAG2, PRKCD, PSAP, PTAFR, PTPRE, PYCARD, PYGL, QKI, RAB11FIP1, RAB31, RAB32, RAB3D, RAC1, RASSF2, RASSF4, RBM47, RBP7, RETN, RGS2, RHOG, RHOQ, RILPL2, RNASE6, RNASEK, RNF130, RNF149, RTN1, RTN3, RXRA, S100A10, S100A11, S100A12, S100A4, S100A6, S100A8, S100A9, S100Z, SAMHD1, SAT1, SBF2, SCPEP1, SDCBP, SECTM1, SERP1, SERPINA1, SERPINB1, SGMS2, SH3BGRL3, SHTN1, SIRPA, SIRPB2, SKAP2, SLC11A1, SLC16A3, SLC24A4, SLC31A2, SLC43A2, SLC7A7, SLC8A1, SLCO3A1, SMARCD3, SMCO4, SNX10, SNX27, SOD2, SPECC1, SPG21, SPI1, SPTLC2, SRGN, STAB1, STX11, STXBP2, SULF2, SULT1A1, SYK, TALDO1, TBC1D9, TBXAS1, TET2, TFEC, TGFBI, THEMIS2, TIMP1, TIMP2, TKT, TLR2, TLR4, TMEM167A, TMEM170B, TMEM176A, TMEM176B, TMEM205, TNFAIP2, TNFRSF1B, TNFSF10, TNFSF13, TNFSF13B, TPP1, TRAPPC5, TREM1, TRPS1, TSPO, TTC7A, TYMP, TYROBP, UBE2D1, UBE2R2, UBXN11, USP15, VAMP8, VCAN, VIM, VMP1, VSIR, WARS1, WDFY2, WDFY3, YBX3, ZDHHC7, ZEB2, ZFHX3, ZNF106, ZNF385A, ZNF467, ZSWIM6, ZYX

Column: mmc6.xlsx-Cluster5-Unnamed_0
Genes (249): ABCB4, ADAM19, ADAM28, ADARB1, ADK, AFF3, AGPAT5, ANGPTL1, ANKRD44, APPL1, ARHGAP17, ARHGAP24, ARID5B, ATP10D, BACH2, BANK1, BASP1, BCL11A, BCL7A, BIRC3, BLK, BLNK, BLOC1S2, BTG2, BTK, BTLA, C12orf42, CALHM6, CAMK1D, CAMK2D, CCDC191, CCDC32, CCNG2, CCR6, CCSER1, CD180, CD19, CD200, CD22, CD24, CD37, CD40, CD55, CD72, CD74, CD79A, CD79B, CD83, CDCA7L, CDK14, CHD7, CHPT1, CIITA, CLEC17A, CLIC4, CLMB, CNR2, CNTNAP2, COBLL1, COL19A1, CXCR4, CXCR5, CYB561A3, DAPP1, DENND5B, DGKD, DMXL1, DNAJC10, DRAM2, DSP, E2F5, EAF2, EBF1, EIF2AK3, ELOVL5, EZR, FADS3, FAM3C, FCER2, FCGR2B, FCHSD2, FCMR, FCRL1, FCRL2, FCRL3, FCRL5, FCRLA, FGD2, FOXO1, FOXP1, GAPT, GCNT1, GGA2, GNG7, GUCD1, HDAC9, HHEX, HIP1R, HLA-DOA, HLA-DOB, HLA-DPA1, HLA-DPB1, HLA-DQA1, HLA-DQA2, HLA-DQB1, HLA-DRA, HLA-DRB5, HVCN1, ID3, IFT57, IGLL5, IKZF3, IL4R, IRF8, ISG20, ITPR1, JUN, KCNG1, KCNH8, KCNQ5, KHDRBS2, KIAA0040, KLHL14, KMO, LAPTM5, LARGE1, LAT2, LIMD2, LMBRD1, LYL1, MACROD2, MARCKSL1, MBD4, MEF2C, MGAT5, MICAL3, MS4A1, MTSS1, MYO1E, MZB1, NCK2, NCOA3, NIBAN3, NOP53, NSD3, NT5E, NUP88, OPN3, ORAI2, OSBPL10, P2RX5, P2RY10, P2RY14, PACS1, PARP1, PAWR, PAX5, PCDH9, PDE4B, PDE7A, PDLIM1, PHACTR1, PKIG, PLCG2, PLD4, PLEKHA2, PLEKHF2, PLEKHG1, PLPP5, PNOC, POLD4, POU2AF1, PPM1K, PRKCB, PRKCE, PTPN6, PTPRK, QRSL1, RAB30, RABEP1, RACK1, RALGPS2, RASGRP2, RASGRP3, RB1, RCSD1, REL, RERE, RHOH, RIPOR2, RP9, RPL18A, RPL8, RRAS2, RUBCNL, SAV1, SEC62, SEL1L3, SEMA4B, SESN1, SETBP1, SIPA1L1, SIPA1L3, SLC9A7, SMAP2, SMC6, SMIM14, SNX2, SNX22, SNX29, SNX3, SP100, SP140, SP140L, SPIB, SSBP2, ST6GAL1, STAP1, STRBP, STX7, SWAP70, SYNGR2, SYPL1, TAGAP, TAPT1, TCF3, TCF4, TCL1A, TCTN1, TLR10, TMEM154, TMEM156, TNFRSF13C, TPD52, TRAF5, TSPAN13, TSPAN3, TSPAN33, TSTD1, UBE2E2, USP6NL, UVRAG, VPREB3, WASHC4, WDFY4, ZCCHC7, ZFP36L1, ZNF107, ZNF318

Column: mmc6.xlsx-Cluster5-gene
Genes (268): ABCB4, ADAM19, ADAM28, ADARB1, ADK, AFF3, AGPAT5, ALOX5, ANGPTL1, ANKRD44, APPL1, ARHGAP17, ARHGAP24, ARID5B, ATP10D, AUTS2, BACH2, BANK1, BASP1, BCL11A, BCL7A, BIRC3, BLK, BLNK, BLOC1S2, BTG1, BTG2, BTK, BTLA, C12orf42, CALHM6, CAMK1D, CAMK2D, CCDC191, CCDC32, CCNG2, CCR6, CCSER1, CD180, CD19, CD200, CD22, CD24, CD37, CD40, CD52, CD55, CD72, CD74, CD79A, CD79B, CD83, CDCA7L, CDK14, CHD7, CHPT1, CIITA, CLEC17A, CLIC4, CLMB, CNR2, CNTNAP2, COBLL1, COL19A1, CXCR4, CXCR5, CXXC5, CYB561A3, DAPP1, DENND5B, DGKD, DMXL1, DNAJC10, DRAM2, DSP, E2F5, EAF2, EBF1, EIF2AK3, ELOVL5, EZR, FADS3, FAM3C, FCER2, FCGR2B, FCHSD2, FCMR, FCRL1, FCRL2, FCRL3, FCRL5, FCRLA, FGD2, FOXO1, FOXP1, GAPT, GCNT1, GGA2, GNG7, GUCD1, HDAC9, HHEX, HIP1R, HLA-DMA, HLA-DMB, HLA-DOA, HLA-DOB, HLA-DPA1, HLA-DPB1, HLA-DQA1, HLA-DQA2, HLA-DQB1, HLA-DRA, HLA-DRB1, HLA-DRB5, HVCN1, ID3, IFT57, IGLL5, IKZF3, IL4R, IRF8, ISG20, ITPR1, JUN, KCNG1, KCNH8, KCNQ5, KHDRBS2, KIAA0040, KLHL14, KMO, LAPTM5, LARGE1, LAT2, LIMD2, LMBRD1, LTB, LY86, LYL1, MACROD2, MARCKSL1, MBD4, MEF2C, MGAT5, MICAL3, MS4A1, MTSS1, MYO1E, MZB1, NCF1, NCK2, NCOA3, NIBAN3, NOP53, NSD3, NT5E, NUP88, OPN3, ORAI2, OSBPL10, P2RX5, P2RY10, P2RY14, PACS1, PARP1, PAWR, PAX5, PCDH9, PDE4B, PDE7A, PDLIM1, PHACTR1, PKIG, PLCG2, PLD4, PLEKHA2, PLEKHF2, PLEKHG1, PLPP5, PNOC, POLD4, POU2AF1, POU2F2, PPM1K, PRKCB, PRKCE, PTPN6, PTPRK, QRSL1, RAB30, RABEP1, RACK1, RALGPS2, RASGRP2, RASGRP3, RB1, RCSD1, REL, RERE, RHOH, RIPOR2, RNASE6, RP9, RPL18A, RPL8, RPS5, RRAS2, RUBCNL, SAV1, SEC62, SEL1L3, SELL, SEMA4B, SESN1, SETBP1, SIPA1L1, SIPA1L3, SLC9A7, SMAP2, SMC6, SMIM14, SNX2, SNX22, SNX29, SNX3, SP100, SP140, SP140L, SPIB, SSBP2, ST6GAL1, STAP1, STK17A, STRBP, STX7, SWAP70, SYK, SYNGR2, SYPL1, TAGAP, TAPT1, TCF3, TCF4, TCL1A, TCTN1, TLR10, TMEM154, TMEM156, TNFRSF13C, TPD52, TRAF5, TSPAN13, TSPAN3, TSPAN33, TSTD1, UBE2E2, USP6NL, UVRAG, VAV3, VPREB3, WASHC4, WDFY4, YBX3, ZCCHC7, ZFP36L1, ZNF107, ZNF318

Column: mmc6.xlsx-Cluster6-gene
Genes (43): ANXA1, AQP3, ARHGAP15, CCR4, CD3E, CD5, CDC14A, CISH, CRIP1, CRIP2, FLT3LG, FXYD5, GATA3, GPR183, GSTK1, HINT1, IL32, IL7R, INPP4B, ITGB1, LDHB, LIME1, LTB, MAL, MDFIC, NCOR2, NEFL, NOSIP, PBXIP1, PLP2, RCAN3, RPLP0, RPS18, RPS29, RPSA, TCF7, TESPA1, TNFRSF4, TPT1, TRADD, TRAT1, TTC39C, VIM

Column: mmc6.xlsx-Cluster7-gene
Genes (62): ANK3, AQP3, BCL11B, CAMK4, CCR7, CD27, CD28, CD3D, CD3E, CD3G, CD40LG, CDC14A, CORO1B, DGKA, EEF1G, FLT3LG, FYB1, GIMAP7, GPR183, HINT1, IL7R, INPP4B, ITM2A, LDHB, LEF1, LEPROTL1, LIME1, LIMS1, LTB, MAL, NCOR2, NOSIP, PASK, RACK1, RCAN3, RGCC, RPL17, RPL34, RPL36, RPL36A, RPL38, RPL39, RPL9, RPS10, RPS12, RPS15A, RPS18, RPS20, RPS25, RPS27, RPS29, RPS6, RPS8, SARAF, SERINC5, TCF7, TESPA1, TMEM123, TPT1, TRADD, TRAT1, TSHZ2

Column: mmc6.xlsx-Cluster8-gene
Genes (33): CCL5, CD2, CD27, CD3D, CD3E, CD3G, CD84, CD8A, CD8B, CLDND1, CMC1, CXCR3, DUSP2, EOMES, GIMAP4, GIMAP7, GZMA, GZMK, GZMM, IL32, IL7R, KLRG1, KLRK1, LCK, LIME1, LYAR, NCOR2, NELL2, RPS29, SAMD3, SH2D1A, THEMIS, TIGIT

Column: mmc6.xlsx-Cluster9-gene
Genes (91): ABLIM1, ACTN1, APBA2, BCL11B, C12orf57, CAMK4, CCR7, CD248, CD27, CD3D, CD3E, CD7, CD8A, CD8B, CD96, EEF1A1, EEF1B2, EEF1G, EIF3E, FLT3LG, GYPC, IL7R, ITK, LDHB, LDLRAP1, LEF1, LEPROTL1, LRRN3, MAL, MAML2, MYC, NDFIP1, NELL2, NOSIP, NPM1, NRCAM, NUCB2, OXNAD1, PCED1B, PDE3B, PIK3IP1, PRKCA, PRMT2, RCAN3, RGS10, RPL10, RPL10A, RPL11, RPL12, RPL13, RPL14, RPL18, RPL19, RPL21, RPL22, RPL3, RPL30, RPL32, RPL34, RPL35A, RPL5, RPL9, RPS12, RPS13, RPS14, RPS15A, RPS16, RPS18, RPS2, RPS21, RPS23, RPS25, RPS27A, RPS28, RPS29, RPS3, RPS3A, RPS4X, RPS4Y1, RPS5, RPS6, RPS8, RPSA, S100B, SARAF, SATB1, SERINC5, TCF7, THEMIS, TRABD2A, TXK

Column: mmc6.xlsx-Cluster10-gene
Genes (407): ABR, ACAP2, ACSL1, ADA2, ADGRE2, AGO4, AGTPBP1, AGTRAP, AHNAK, AHR, AIF1, ALDH2, ALDOA, ALOX5, ANPEP, ANXA2, ANXA5, AOAH, AP1S2, AP2S1, APAF1, APLP2, APOBR, ARAP1, ARHGAP24, ARHGAP26, ARID3A, ARRB1, ARRB2, ASAH1, ASAP1, ASGR1, ATG16L2, ATG7, ATP11A, ATP2B1, ATP5F1D, ATP5F1E, ATP5MC2, ATP5MG, ATP5MJ, ATP6V0B, ATP6V0D1, ATP6V1B2, BACH1, BAZ2B, BLVRB, BMP2K, BRI3, BST1, C19orf38, C5AR1, C9orf72, CAMKK2, CAPG, CCDC88A, CCDC88B, CCNY, CD14, CD300E, CD302, CD36, CD4, CD68, CD86, CD93, CDA, CDC42EP3, CDV3, CEBPB, CEBPD, CFD, CFP, CHN2, CHST11, CHST15, CIMAP1B, CLEC12A, CLEC4A, CLEC7A, CLMN, CMIP, CNPY3, COMT, COP1, COTL1, COX8A, CPPED1, CPVL, CREB5, CRISPLD2, CRTAP, CSF2RA, CSF3R, CST3, CSTA, CTSB, CTSD, CTSH, CTSS, CTSZ, CUX1, CYBB, CYP1B1, CYP27A1, CYRIA, DAPK1, DENND1A, DENND5A, DIAPH2, DMXL2, DOCK2, DOCK5, DOCK8, DOK3, DPYD, DUSP1, DUSP6, DYSF, EHBP1L1, EIF4EBP1, ELOB, EMILIN2, ENTPD1, ETV6, EVI5, EXT1, FBXL5, FBXW7, FCER1G, FCGR2A, FCGRT, FCN1, FES, FGD4, FGL2, FGR, FNDC3B, FOLR3, FOS, FPR1, FRY, FTH1, FTL, GAB2, GABARAP, GAPDH, GAS7, GCA, GLIPR2, GLT1D1, GLUL, GNAI2, GNAQ, GNB2, GPCPD1, GPX1, GRB2, GRINA, GRK2, GRK3, GRN, GSK3B, GSTP1, HCK, HEBP2, HIF1A, HIPK3, HK3, HNMT, IER3, IFNGR2, IGSF6, IL17RA, IRAK3, ITGAM, JAK2, JAML, JARID2, KCNE3, KCNQ1, KCTD12, KIAA0513, KIAA0930, KIF13A, KLF10, KMT2C, KYNU, LAMTOR4, LGALS1, LGALS2, LGALS3, LGALS9, LILRA2, LILRA5, LILRB2, LILRB3, LMO2, LRMDA, LRP1, LRRFIP1, LRRK2, LSP1, LST1, LTA4H, LY86, LYN, LYST, LYZ, MACROH2A1, MAFB, MAML3, MANBA, MAP3K1, MAP3K3, MAP3K5, MARCKS, MCL1, MCTP1, MED13L, MEFV, MEGF9, MNDA, MPEG1, MPP7, MS4A6A, MSRB1, MYO1F, MYO9B, NACC2, NADK, NAGK, NAIP, NAMPT, NBEAL2, NBPF14, NCF1, NCF2, NCF4, NCOR2, NFAM1, NFE2, NFKBIA, NICOL1, NINJ1, NLRP1, NLRP12, NOTCH2, NPC2, NRG1, NRGN, NUMB, NUP214, OAZ1, OGFRL1, OSCAR, PADI4, PAK1, PDXK, PECAM1, PELI1, PELI2, PGD, PGLS, PHF21A, PICALM, PID1, PILRA, PKM, PKN2, PLAUR, PLBD1, PLCB1, PLCB2, PLEC, PLEKHO1, PLXDC2, PLXNB2, PLXNC1, POLE4, POU2F2, PPT1, PRAM1, PRELID1, PREX1, PRKAG2, PRKCD, PSAP, PTAFR, PTPRE, PYCARD, PYGL, QKI, RAB11FIP1, RAB24, RAB31, RAB32, RAC1, RASGEF1B, RASSF2, RASSF3, RASSF4, RBM47, RBP7, RCOR1, RELL1, RETN, RGS2, RILPL2, RIN3, RNF130, RNF144B, RNF149, RTN1, RTN3, RXRA, S100A10, S100A11, S100A12, S100A4, S100A6, S100A8, S100A9, S100Z, SAMHD1, SAT1, SBF2, SDCBP, SERF2, SERP1, SERPINA1, SERPINB1, SH3BP2, SIK3, SIPA1L1, SIRPA, SIRPB2, SLC11A1, SLC24A4, SLC43A2, SLC7A7, SLC8A1, SLCO3A1, SMAP2, SMARCD3, SNX10, SNX29, SOD2, SPI1, SPIDR, SPTLC2, SRGN, SSH2, STAB1, STX11, STXBP2, SULF2, SULT1A1, SYK, TALDO1, TBXAS1, TCIRG1, TET2, TET3, TGFBI, THEMIS2, TIMP2, TKT, TMEM170B, TMEM176A, TMEM176B, TMEM219, TMTC2, TNFAIP2, TNFRSF1B, TNFSF13B, TNRC18, TNS3, TOM1, TREM1, TRPS1, TSPO, TTC7A, TYMP, TYROBP, UBE2D1, UBE2E2, UBXN11, USP15, USP3, VAMP8, VCAN, VIM, VMP1, VSIR, WDFY3, ZDHHC7, ZEB2, ZFAND3, ZFHX3, ZMIZ1, ZNF106, ZNF385A, ZNF467, ZNF516, ZSWIM6, ZYX

Column: mmc6.xlsx-Cluster11-gene
Genes (438): ABCC3, ABI3, ACAA1, ACTB, ADA, ADA2, ADAP2, ADGRE1, ADGRE2, ADGRE5, ADISSP, AGPAT3, AIF1, ALDH3B1, ALDOA, ALOX5, AMPD2, ANXA2, ANXA5, AP2A1, AP2S1, APOBEC3A, ARAP1, ARHGAP27, ARPC1B, ARPC2, ARPC3, ARPC5, ARRB1, ARRB2, ASAH1, ATG3, ATP1B3, ATP2B1, ATP5F1B, ATP6V0B, ATP6V0C, ATP6V1B2, BACH1, BATF3, BCL2A1, BID, BLVRA, BRI3, BTK, C19orf38, C1QA, C1orf162, C3AR1, C5AR1, C9orf72, CACUL1, CALHM6, CALM2, CALML4, CAMK1, CAP1, CAPNS1, CAPZA2, CAPZB, CARD16, CASP1, CAT, CBL, CD300A, CD300C, CD300E, CD300LF, CD68, CD86, CDA, CDH23, CDK2AP1, CDKN1C, CEBPA, CEBPB, CERT1, CFD, CFL1, CFP, CHCHD10, CHST15, CHST2, CKB, CLEC12A, CLEC7A, CMTM6, CNIH4, COTL1, CPPED1, CPVL, CSF1R, CSK, CST3, CSTB, CTSB, CTSC, CTSL, CTSS, CTSZ, CUX1, CX3CR1, CXCL16, CYBA, CYBB, CYRIA, CYTIP, DAPK1, DENND5A, DMXL2, DOCK2, DOCK5, DOK2, DRAP1, DUSP1, DUSP5, DUSP6, EHBP1L1, EMILIN2, EMP3, EPB41L3, EPN1, EPS8, ETS2, EVI5, FAM110A, FBP1, FCER1G, FCGR2A, FCGR3A, FCGRT, FCN1, FGD2, FGD4, FGL2, FGR, FKBP1A, FMNL2, FTH1, FTL, GABARAP, GCH1, GDI2, GLUL, GNAI2, GNB2, GNG5, GNS, GPBAR1, GRB2, GRINA, GRK2, GRK3, GSTP1, H2AZ1, H3-3A, HCK, HCLS1, HES4, HIGD2A, HK3, HLA-DPA1, HLA-DRB1, HLA-DRB5, HM13, HMOX1, HSBP1, ICAM4, IER5, IFI30, IFIT3, IFITM2, IFITM3, IFNGR2, IGSF6, IMPDH1, INSIG1, IRAK3, ITGAX, ITGB2, ITM2B, ITPK1, JDP2, JPT1, JUNB, KDM1B, KIAA0513, KIAA0930, KLF3, KLF4, KYNU, LCP1, LFNG, LGALS1, LGALS3, LGALS9, LILRA1, LILRA2, LILRA5, LILRB1, LILRB2, LILRB3, LMO2, LPCAT2, LRRC25, LRRFIP1, LRRK2, LSP1, LST1, LTA4H, LY6E, LYL1, LYN, LYPD2, LYST, MACROH2A1, MAFB, MAP2K3, MAP3K1, MAPKAPK3, MARCKS, MARCKSL1, MBD2, MCTP1, METRNL, MIDN, MIS18BP1, MPEG1, MS4A4A, MS4A7, MSN, MT2A, MTPN, MTSS1, MYD88, MYL6, MYO1G, MYOF, NAAA, NAGA, NAGK, NAMPT, NAP1L1, NAPRT, NBPF14, NCF2, NEDD9, NEURL1, NFKBIZ, NINJ1, NOTCH2, NPC2, NR4A1, NUDT16, OAS1, OAZ1, P2RX1, P2RY13, PAG1, PAK1, PAPSS2, PDK4, PDLIM5, PECAM1, PFKL, PFN1, PGAM1, PGK1, PGLS, PHF19, PHTF2, PIK3AP1, PIK3CG, PILRA, PKN1, PLAGL2, PLAUR, PLCB2, PLEKHO1, PLXNB2, PLXNC1, POLD4, POU2F2, PPM1F, PPM1L, PPM1N, PRAM1, PRELID1, PRKACA, PRKCD, PRMT2IP, PSAP, PSME2, PTGES3, PTP4A2, PTP4A3, PTPN18, PTPN6, PTPRJ, PYCARD, RAB10, RAB24, RAB31, RALB, RAP1GAP2, RARA, RELT, RGS19, RGS2, RHOA, RHOB, RHOC, RHOG, RILPL2, RIN3, RNASET2, RNF13, RNF130, RNF144B, RNF149, RNH1, RNPEP, RRAS, RTN4, RXRA, RYBP, S100A11, S100A4, S100A6, S100Z, SAT1, SBF2, SCIMP, SCLT1, SCRN1, SEC11A, SEC14L1, SECTM1, SELPLG, SERP1, SERPINA1, SH2B3, SH2D3C, SH3BGRL, SH3BGRL3, SH3BP2, SIDT2, SIGLEC10, SIPA1L1, SKAP2, SLC11A1, SLC16A3, SLC25A5, SLC25A6, SLC2A6, SLC31A2, SLC43A2, SLC7A7, SLC8A1, SMAP2, SMCO4, SNED1, SNN, SNX10, SNX18, SNX9, SOD2, SORT1, SPI1, SPN, SPRED1, SRGN, SSH2, STX11, STXBP2, SVIL, SYNGR2, TAF10, TBC1D8, TBXAS1, TCF7L2, TCIRG1, TESC, TGFBI, THEMIS2, TIMP1, TIMP2, TKT, TMEM176B, TMPO, TMTC1, TNFRSF1B, TNFRSF8, TNFSF10, TNFSF13, TNFSF13B, TPI1, TPM3, TPPP3, TSPAN14, TSPO, TTYH3, TUBA1A, TUBA1B, TUT7, TYMP, TYROBP, UBASH3B, UBE2E2, UBE2J1, UBE2R2, UNC119, UNC93B1, UQCRC1, UTRN, VAMP5, VASP, VMO1, VMP1, VPS29, VPS35, VSIR, WARS1, WASF2, WDR11, WSB1, YBX1, YPEL2, ZBTB7A, ZEB2, ZFAND5, ZFP36, ZMIZ1, ZNF106, ZNF385A, ZNF703, ZNF706, ZYX
